Paper: PMC9184558
Source: Rummagene, which extracts columns of genes from supplementary tables. Genes are given as human symbols even where the study used another organism, and not in the table's order.

Column: main.nxml--Gene; mmc4.xlsx-Sheet1-Table_S3_-_Genes_and_gRNA_Used_to_Target_Pathways_Related_to_figure_1; mmc5.xlsx-Sheet1-Unnamed_1
Caption: greater than two-thirds of the cancers as assessed in multiple large scale sequencing efforts (**Tables 1**)  Cancer pathway knockout panelAPCARID1AATMATRXBRCA2CDKN2ACDKN2CDAXXEZH2FBXW7KMT2D/MLL2MLH1MSH2MSH6NF1NOTCH1PTCH1PTENSMARCB1STAG2TET2TP53MTAPaTK1aHPRTaTotals
Genes (24): APC ARID1A ATM ATRX BRCA2 CDKN2A CDKN2C DAXX EZH2 FBXW7 HPRT1 MLH1 MSH2 MSH6 MTAP NF1 NOTCH1 PTCH1 PTEN SMARCB1 STAG2 TET2 TK1 TP53

Column: mmc13.xlsx-Sheet1-Table_S12_-_Antibodies_Used_for_Validation_Related_to_STAR_Methods
Caption: **Table S12**  Table S12. Antibodies used for validation, related to STAR Methods
Genes (16): ARID1A ATM ATRX CDKN2A CDKN2C DAXX EZH2 FBXW7 MLH1 MSH2 MSH6 MTAP NOTCH1 PTEN STAG2 TP53

Column: mmc2.xlsx-Sheet1-Table_S1_-_Fraction_of_Tumors_with_Somatic_Mutations_in_Targeted_Pathway_Related_to_figure_1
Caption: of the cancers as assessed in multiple large scale sequencing efforts (Tables 1 and **S1**)  Table S1. Fraction of tumors with somatic mutations in targeted pathway, related to Figure 1
Genes (21): APC ARID1A ATM ATRX BRCA2 CDKN2A CDKN2C DAXX EZH2 FBXW7 MLH1 MSH2 MSH6 NF1 NOTCH1 PTCH1 PTEN SMARCB1 STAG2 TET2 TP53

Column: mmc6.xlsx-Sheet1-Unnamed_2
Caption: these biallelic mutations were predicted to cause significant disruption of gene function (Figure 1A, **Table S5**)  Table S5. List of cell lines with successful CRISPR targeting∗, related to Figure 1
Genes (22): APC ARID1A ATM ATRX BRCA2 CDKN2A CDKN2C DAXX EZH2 FBXW7 MLH1 MSH2 MSH6 MTAP NF1 NOTCH1 PTCH1 PTEN SMARCB1 STAG2 TET2 TP53

Column: mmc7.xlsx-Sheet1-Table_S6_-_Gene_KO_Confirmation_Method_Related_to_figure_1
Caption: cell line and protein loss was confirmed in 71 of them (Figure 1B and **Table S6**)  Table S6. Gene KO confirmation method, related to Figure 1
Genes (10): ATM CDKN2A CDKN2C EZH2 FBXW7 MTAP NOTCH1 PTEN STAG2 TP53

Column: mmc7.xlsx-Sheet1-Unnamed_1
Caption: cell line and protein loss was confirmed in 71 of them (Figure 1B and **Table S6**)  Table S6. Gene KO confirmation method, related to Figure 1
Genes (9): ARID1A ATM ATRX DAXX MLH1 MSH2 MSH6 PTEN TP53

Column: mmc7.xlsx-Sheet1-Unnamed_2
Caption: cell line and protein loss was confirmed in 71 of them (Figure 1B and **Table S6**)  Table S6. Gene KO confirmation method, related to Figure 1
Genes (18): APC ARID1A ATM BRCA2 CDKN2A CDKN2C EZH2 MLH1 MSH2 MSH6 MTAP NF1 NOTCH1 PTCH1 PTEN STAG2 TET2 TP53

Column: mmc8.xlsx-Sheet1-Unnamed_2
Caption: the “Cancer Pathway Knockout Panel” to minimize overlap while maximizing diversity (Tables 1 and **S7**)  Table S7. Cell line panel of validated knockouts targeting 19 critical cancer pathways∗, related to Figure 1
Genes (18): APC ARID1A ATM ATRX CDKN2A CDKN2C DAXX EZH2 MLH1 MSH2 MSH6 NF1 NOTCH1 PTCH1 PTEN STAG2 TET2 TP53
